Source: Rummagene, which extracts columns of genes from supplementary tables. Genes are given as human symbols even where the study used another organism, and not in the table's order.

Genes (13): CA9 CCR1 EDN1 FPR1 HGF HLA-DQA1 IL7R KLRD1 KLRG1 KRT17 LAMC2 OAS2 TMPRSS2
Column: v319.xml-Table_1-Unnamed_0

Genes (19): ADH1A CA9 CD33 CD38 EGLN3 FGF7 FLT1 FPR1 HAVCR2 HLA-DQA1 ITPR3 KLRD1 KLRK1 MAGEC2 MMP9 OAS2 TMPRSS2 TNFRSF18 VEGFD
Column: v319.xml-Table_2-Unnamed_0

Paper: PMC10330682
